Gene lists read by software from the paper's tables and supplementary files (Rummagene). Names were converted to human gene symbols, whatever the organism studied; row order is not kept.

Genes (5): HLA-C, HLA-DRB1, HLA-DPA1, HLA-B, HLA-A
Column: 41416_2018_262_MOESM1_ESM.doc-1-HLA_class_type
Caption: antigen-specific IFN-γ production in the culture supernatants by sandwich ELISA. In total, 298 peptides (**1**)  Supplementary Tables S1-S3

Genes (11): TENM3, IPO8, DOCK3, MORC1, VPS4B, NUP93, CCDC39, SPTA1, CDKL3, CFTR, AQP7
Column: 41416_2018_262_MOESM1_ESM.doc-2-Gene_name
Caption: antigen-specific IFN-γ production in the culture supernatants by sandwich ELISA. In total, 298 peptides (**1**)  Supplementary Tables S1-S3

Paper: PMC6325142
